Paper: PMC11932058
Gene lists read by software from the paper's tables and supplementary files (Rummagene). Names were converted to human gene symbols, whatever the organism studied; row order is not kept.

Column: JCMM-29-e70520.nxml-TABLE_2-Functional_class
Genes (13): U2AF1 TET2 SMC1A PHF6 BCORL1 RAD21 SMC3 IDH2 NRAS BCOR ZRSR2 DNMT3A EZH2

Column: JCMM-29-e70520.nxml-TABLE_2-Mutation
Genes (7): STAG2 RUNX1 KRAS TP53 SRSF2 NPM1 ASXL1
